Source: Rummagene, which extracts columns of genes from supplementary tables. Genes are given as human symbols even where the study used another organism, and not in the table's order.

Genes (830): TNPO2 GLG1 AKAP8L RAB5A FKBP10 MTHFD1 DPH5 CAV1 GGH GDF15 GHDC RIOX2 IGF2BP3 AP2A1 LARP1B FILIP1L ARL8A RFC1 CST3 HIP1 GREM1 TMOD3 HDAC2 BIRC6 PCDHGC3 PPIH GOLGA4 ZMYND8 MED1 C1orf198 DDX5 LAMTOR5 MAT1A RSL1D1 LOXL2 DIAPH1 C3 TMEM98 SLC4A2 AP2M1 MRPL15 TFPI2 BRIX1 HMGN5 EFHD2 PTS IBTK CEMIP2 C1S SRPRA ENO2 SLC38A7 A2M CACYBP GPNMB CASP8 SNX17 CD276 VPS16 PLSCR3 DAZAP1 SPG11 PHLDA2 CCND1 CDC42EP1 DCK LGALS3BP NDFIP1 PDGFRA SMAD3 BASP1 ADAMTS13 PABPC1 MTA2 PXDN CTSD PCBP2 FHL1 GEMIN5 ITPR2 TMEM59 RCN3 EDC3 IGFALS RAB29 SRPK1 EDEM1 ATP6V1D PALLD MFF COL2A1 PIR NAT10 CERS2 CNN1 WDR75 JPT1 THNSL1 SGF29 TMPO TIMP1 DPP4 LRRC40 ASAH1 DDX39B MT1E ADD1 GMPS ACACB F5 ARHGAP18 RDH10 MYO1B SLC3A2 ADD3 RPL37A FSTL1 SRSF10 SLC1A5 CCDC175 CHD8 WDFY1 APOC3 FAP DNAJC5 ANPEP CD9 ASCL4 GNB1 MYH10 KPNA1 SMCO2 TUBB6 HSP90AB1 GNB2 PABPC4 HLA-B ANAPC2 NUP98 RANBP1 NCOA4 HNRNPU ATP6V0D1 TOLLIP SYNPO2 GSTA5 PSME1 BAMBI AIFM2 UGCG EHD4 AGK IDI1 FEN1 WDR43 FN1 VTI1B RAP1B EPHA5 PTGS1 GYG1 PRKCSH DDX6 EPG5 DAG1 ADAM10 TLN1 YBX3 CYSTM1 ENG CNOT12 TGFBR1 ELP5 RRM2 TMF1 DNAJC10 RNASEL XXYLT1 HMOX1 DDX21 PC FTL POLR2G ZNF185 ACSL1 HTATSF1 EIF3B FUNDC2 WDR26 RPTOR KEAP1 GTF3C5 SAFB RPL28 NDFIP2 TMED10 MRPS31 RAB13 SLC49A4 SEMA3C DARS2 F3 TMEM65 NOC2L SOD2 PPME1 ACSL3 NUP43 FADS2 EEFSEC ZSCAN18 YME1L1 NBEAL1 DHX9 RECK CYP1B1 NCAPH LDHB SMPD1 ATG9A SCFD1 EIF5A SERPINB9 SERINC3 ADAMTS1 STING1 ITM2C CPT2 TOX4 VN1R5 IL33 SPHK1 MXRA7 PA2G4 TMEM47 HPCAL1 SCRIB NEDD8 HSPH1 HMGN4 XPO1 SARS2 TM7SF3 TDO2 IMPDH2 API5 FGL2 RPLP2 NPC2 BPHL AQR TJP1 UTP14A TGFBR2 RPL23A RAB11B IL1R1 CTBP2 ACTA2 TPBG FBLN2 PCOLCE TNFRSF10B PARP1 IGFBP7 EIF4A3 KRT19 ARHGEF2 VAT1 QPRT TUBA4A HMGB1 SERPINE1 RPF1 IFI16 HMGB3 LIG4 NACA MYG1 USP8 SYNC LRRC8C GLT8D1 BSG AP2A2 MMP1 ETFB ACACA SLC39A6 NFIX BRCA2 APOM IPO7 GFPT2 AEBP1 CYP2S1 NECAP2 MT2A PORCN TP53I11 WFS1 CPSF1 CTBP1 ITGB5 CANT1 PTGS2 HK1 TARBP2 SUMF1 GNL3 FRYL GLRX3 VIM ARMC8 BET1L TPM1 ATP6V1A NECAP1 HMGA2 CCDC9B SLC38A1 SERPINE2 FERMT3 HMGCS1 MTDH RAB43 GRWD1 H1-10 CDH2 POLR1G PTK7 CDKN2A SMC2 RPL22L1 NIPSNAP3A FAM3C ABCC4 HUWE1 BMP2K SRM EEA1 SDF4 TXNRD1 VAMP5 ITGAV ADA HSPG2 XG ARHGEF28 NRP1 FTH1 ITGA1 CPLANE2 TMEM51 PTX3 DLG1 CSF2RB GK ANTXR1 LRP1 MFGE8 CLTA CLCN7 GORASP2 NUP54 CD46 TLN2 DHX37 EPS15L1 FASN TUBB1 SSRP1 DCN MFSD1 NUP133 BECN1 PLG NEXN STAT1 SUN2 CCT8 DCBLD2 HEG1 EGFR HTRA1 WDR3 ARL8B SPG21 HBA2 LYRM4 TTC3 ATP13A3 FST PAWR RECQL GLIPR2 LAMTOR1 COMP MLLT11 ROR2 PNN CFD NHERF1 SLC20A2 ATRN PIK3CB DNAJB1 APLP2 NDUFS7 DCTD RAB1B STMN1 LCLAT1 KRT8 PHGDH LRRC15 UBE2A TGFB1I1 CALU EDIL3 SLC25A13 YRDC CSE1L GPC4 TMEM123 ARHGDIB SQSTM1 VMP1 VASN PSEN2 HGFAC VCAM1 CALD1 TFPI PAICS GNPNAT1 MTAP COL3A1 PLAT NUP107 BTF3 FRMD6 MMRN1 DYNC1I2 RPL4 LIN7C PAIP1 PRPSAP1 IGF2R ISLR HNRNPAB SPARC PRKCA GBP2 NPAT GPD2 NRP2 PSAT1 SAMD9 CEMIP SLC9B2 SDCBP AHCY GLRX SERBP1 KIF15 HNRNPL MYCBP2 SRSF9 PLPP1 C8orf33 ARMH1 IL6 CDK9 THBS2 C5 MYO1E STOM CD248 PTGIS GATAD2A CDH6 ADGRL2 CALR LRPAP1 CBX5 GLUL C4A AKT3 HERC4 DHX15 RRBP1 EIF3C GNAI2 SET CAVIN3 NUDT6 PNKD EPS8L2 SNRPD1 RPL7L1 PLA2G15 SDC2 MLLT1 KTN1 RAC1 PAPOLA LIN54 KIRREL1 DYSF PDLIM3 FGF2 TSPAN3 FDFT1 CHMP6 PARP14 FNDC3A PSAP LIG3 PITPNB LSM1 GLA TIMP2 CD151 PNO1 TMEM192 COL5A1 GOLM1 HMGB2 CSK GMFG SLC25A4 CEP170 ITGA11 CYP2J2 ATP1B3 SPPL2A RIN1 CACNA2D1 DLD TPR PRNP COL8A1 GTF2A1 XAB2 EIF4G2 GLS UBA6 B2M LIMA1 TXNL1 CCAR1 SERPINB2 ALDOC RBM39 LACTB MACROD1 SLC38A2 TUBB4B TNC RAB3GAP1 HAS1 SMTN PICALM OSBPL8 SLC7A5 DDR2 TAX1BP1 MSH6 ALDH1L2 PBDC1 CNN2 PTPN12 GNAS DNAJA1 H4C1 CLPX DCD CCS CIAO2B GABARAPL2 TP53BP1 TCERG1 PRPF40A ITPR3 PPA1 LMNB1 PSMD5 PRPF8 PPFIBP2 AP2S1 TMEM87B NECTIN2 SIRPA BANF1 SNX9 TPD52L2 ACAT2 SMARCA5 VAC14 FGL1 SERPINF2 PLCB3 DIAPH3 TNFSF4 CUTC MMP2 ADH4 TMBIM1 WDR77 CANX MPZL1 ST7 DNAJC9 CYP51A1 LNPEP RPL18A GNAI1 RFTN1 SCCPDH ARSK HLA-A MCMBP KHDRBS1 SIPA1 UNC93B1 AKT2 FLNB GM2A APOB LOXL4 MYO5A HLA-C CDKN1A ACIN1 MCU ITGB1 NUP155 GPC6 HIKESHI RAC2 CTNNB1 CDC42 SYNM NUDT19 PPIF POGLUT1 DDB2 NIFK BOP1 GGT1 RALA BYSL THBS1 GAREM1 LBR ASS1 TRIP6 SFT2D2 USP7 NPTN TTYH3 CLDN11 SERINC1 STX7 NAA25 FERMT1 NEU1 FABP5 AADAC ATP6V1B2 STX12 DNM2 FAR1 TAF5 CDH13 RELN SLC44A1 IGFBP3 APOL2 IGFBP4 APBA1 TGOLN2 DHCR24 GGCT CARS1 RPF2 CRKL LMO7 TMEM106B CDH11 SLC30A1 ATM HFE PCDH17 CD109 PRMT5 DRG1 CZIB VAMP7 TPM4 F13A1 IKBKG TSPAN6 TPRG1L ILKAP ATP6V1F TRA2B PSMD13 PLA2G7 SLC44A2 TPP1 TRIQK TBCD C8B VCAN UBXN4 SF3A1 FTSJ3 FGB TRPM4 BNIP3L IMPDH1 XPOT PHLDB1 HSPA9 SON NACC1 RAB21 SLC39A1 HEATR1 VPS39 GBA1 SEC22B ECM1 ITIH3 GAA MAVS P4HA2 LCAT VAPB LYAR ENAH MXRA8 INSIG2 RAB7A ANXA4 LPCAT1 CMPK1 MGARP SNRPD2 MEDAG DCTN2 CBX3 MMP14 UBE2D2 ROMO1 UBE2N MAP1A MAOA GSTA1 S100A13 GPC1 CDC26 PTPRS TAB2 PFAS SCD PFDN6 CDC50A PAM DDX3X TUBB3 KRT18 SUPT16H COL1A1 CCDC80 NMD3 CARD6 NDUFV3 EIF2AK4 ITGA2 CBR3 EPDR1 PLD3 KPNA4 PZP ATXN10 EXOSC5 GCN1 ARMCX3 RASA1 RAN DSG2 CALB2 DDX50 NES AFAP1 STC2 EIF3F C18orf32 KPNA3 OR5AC2 MOXD1 METTL2B NAA50 LXN PAPPA SELENOK TALDO1 HNRNPC NUP188 SPAG17 DNAJC21 SESN2 CCN1 MYL9 ZNF148 MARCKS ITPRIP NASP PRDX6 MYH1 CLIC1 FKBP5 THOC2 TUBB4A ATP6V1C1 TUBB2A TPM2
Column: MSB-18-e10947-s007.xlsx-Tab3-PG_Genes
Caption: triplicates and single‐run proteomic measurements, 7,501 proteins were quantified in total (Fig 6A, Dataset **EV4**)  Dataset EV4  Click here for additional data file

Genes (212): RNF126 PDGFRB CD248 ESF1 TRIO DGCR8 SELENOS KRT18 MSH6 TERF2IP COG3 COA6 ANTXR1 DOCK11 VANGL1 RRP8 SFPQ TOP2A UBE2R2 TNFRSF12A SYNM PECAM1 ACAP2 THBS2 C1QTNF1 TXLNA GLIPR2 CLUH SUPT5H SMPD1 S100A13 CDK6 TNS1 DIDO1 TCEAL3 CD55 CKAP2 ZC3H18 MAP1A WBP11 SUB1 ELOA EML3 SMTN PNP TEPSIN UBE2S DHX37 JUN TUBGCP3 SLC2A1 TWF2 COG8 RPS21 PRPF38B RPL15 YARS2 COL7A1 CFH HSPH1 KDM3B PTX3 MYBBP1A TGFB1 SPHK1 TGFBR1 VWF RUNX1 ZZEF1 ZRANB2 RBM14 BMS1 PPM1A DDX24 INTS14 DCAF13 FXR2 ALDOC MMRN1 YIPF5 CPS1 MASP1 VCL TCP1 KRT19 SAFB2 UCK1 ADAMTS1 PRIM2 PAM SLC44A1 IL6ST SV2A TMEM51 EFNB1 SRXN1 GTPBP10 MTA2 LAMA4 OGFOD1 PHLDB1 NQO2 NUP50 CASC3 RIOK1 PODXL PSMB10 SQSTM1 CAMSAP2 APPL2 PHPT1 MRE11 JUNB KIFC1 PCBP3 GEMIN6 UCK2 ITGB3 IL1R1 HNRNPDL XRN1 CLP1 SF3B2 SRSF2 RBM12 RPS23 LSG1 GCC1 PAF1 CAND1 RILPL1 EIF3L SMAD4 WDR46 FHOD1 RNF20 LENG1 PEDS1-UBE2V1 FABP5 NCBP1 SRPK1 MTHFD2 IL1B CTSZ SLC2A3 MYO10 RBM22 GOLGA2 ATG16L1 WAPL ASS1 BST2 HMOX1 NES THUMPD1 THBS1 TFPI2 WRAP53 MME DNM1L PUS7 NUP155 CHAF1B CCDC97 TP53RK SRSF5 IRS1 ZNF593 FHL3 KIF2C NDC1 PSPH DNMT1 PPFIBP1 PGD SVEP1 AKAP12 ADAMTSL4 NOL10 DDX50 KIF11 IGFBP4 UHRF1 WIZ NR3C1 ORC4 NCOA4 CDC20 IMP3 TPX2 SON CDK7 MCC ITPRIP DTNA NPM3 GTF3C4 C1RL CPSF7 SMNDC1 IL33 FAT1 CD164 CHMP5 ANTXR2 SF1 KRR1 FNBP1L PYGB TMF1 TNFSF4 HLA-B
Column: MSB-18-e10947-s007.xlsx-Tab4-PG_Genes
Caption: triplicates and single‐run proteomic measurements, 7,501 proteins were quantified in total (Fig 6A, Dataset **EV4**)  Dataset EV4  Click here for additional data file

Genes (965): HAGH LYPLAL1 SERPINA6 CHPT1 SIRT3 PAH CYP2A6 TNS2 SDHAF2 LENG9 SFXN5 SPG7 MBL2 CYP7B1 NAT8 ASS1 SLC27A5 TMED5 NDUFS3 MGMT CDHR5 NDUFA9 GNAO1 SERPINA10 SLC25A20 ENTPD5 CLGN TAT RMDN2 TMEM160 PEX11G SLC22A9 HINT2 RXRA AGXT2 SLC30A1 GPX2 NDUFA2 COXFA4 IRF6 NDUFS1 ATP5ME COX7A2 EGFR LPCAT3 UGDH GSTZ1 CERS4 HABP2 DLG1 COQ5 CKB PROX1 HINT3 SLC4A1 MLEC SDR39U1 BCKDHA TSTD1 ETNPPL MAP2K4 UQCRC2 NMNAT1 COX4I1 MGST1 COQ8A MICU3 PAFAH2 SULT2A1 SCP2 GCSH PRDX3 PDIA3 OCIAD2 ALB APOA2 SCARB1 BBOX1 PYGL UGT1A1 QDPR NDUFV1 LGALS7 CHDH TTPA FTCD PCK2 SUOX LYRM2 PLEKHA7 KLB H1-4 GLRX5 PTPRF ACOT13 HDHD5 SLCO1B3 SLC39A14 NDUFAF6 ASGR2 GYS2 NME3 HTATIP2 HEBP1 PGRMC1 LRG1 ALDH9A1 HSD17B13 WDR91 ARSL STAT3 HP MUC16 ADH1A PCSK6 CPT1A LIME1 NDRG2 HAL PPIF MPZ HIBCH PHKA2 BDH1 OCLN AFMID OXNAD1 GTPBP3 SOD2 ACSL1 ACBD4 CRYM EHBP1 IARS2 SLC25A15 GCKR TST CYP2B6 ENPP1 CLDN1 KHK ALDH5A1 HSD17B2 IDH2 GALK1 PHYH ORM2 PCCB SYNE2 CGNL1 OSBP CHST13 TDO2 SERPIND1 ARHGEF10L AOX1 SDS ARF6 UGT2A3 MYO1B CYP4F11 NIPSNAP1 PIPOX AKR1C3 ANXA4 DMAC2L CMC1 ABCC2 ACADSB PKLR ABHD5 SULT1B1 COX6C C2 UGT2B4 NCALD COL6A6 HSD17B6 PALS1 C1S MMAB SERPINA11 ALDH8A1 KRTCAP2 XPNPEP3 TRAP1 PHYHD1 PXMP2 COPZ2 PRODH FARS2 CMBL THNSL1 HNF4A NNMT PDK2 GLYATL1 CLDN3 CYP2D6 TF CGN TSFM ITGA2B CTH DSP TOM1L1 GNMT ATP5IF1 NDUFAF7 ABHD14B SLC25A4 SLC25A18 HYOU1 MMUT LAMC2 POP7 AKAP1 ATP5PF ABCB4 WDR24 SUGCT ORM1 ABAT PPP1R3B TMEM38B COBLL1 ITIH3 PHGDH GPAM RTL8C NGEF ATPAF2 GPT ADIRF COQ9 ATP5F1B NIT1 CYP27A1 PPA2 USP40 GGCX MMAA ACBD5 ATP2B2 MCCC2 GSTK1 FPGS HOOK1 RDH5 NDUFAB1 MT-CO3 SHMT2 EHHADH LACTB SORD LMTK2 ARG1 FMO5 PDF ATP8B1 HIBADH CAT HSD17B7 CDH1 ADH4 H1-0 AMN SPTBN2 ACSM3 AGPAT3 FABP1 OSGEPL1 PNKD TMEM14C LOXL3 AADAC GRAMD4 TMEM143 SFXN4 OXSM NOS1AP SDHC DNAJA3 ACP6 IGFALS SEMA4G PTP4A1 PROC LAD1 AGMAT MFAP4 PCTP GOT2 OGDHL PDIA4 CYP3A5 FMO4 CAPN5 TIMM44 ECHDC2 LONP2 SCLY HMGCL CYP2J2 ABCB7 ETHE1 HGH1 MPST RMND1 CYP2C19 MAT1A COX6B1 RAB43 ACO2 MYH7 PEX3 AGMO ASL APOH DECR2 F12 MIMS2 NADK2 EPM2A HBB TMT1B SPRYD4 HADHA ABCB11 LPIN3 COX5A CA2 GANAB OCIAD1 SLC30A10 ECHDC1 GALT PIK3C2G HSD17B10 SLC22A1 GCDH MSRA ABCD3 PNMA1 ACOT2 SAA1 VWA8 CYC1 ACSM2B C8orf82 PHKG2 TMEM53 TFB2M ACADVL SORBS2 FDX1 BPHL C8A RBP4 PLPP6 GLS2 PEX11B ACSL5 MBNL3 C1RL PTGR1 RBPMS AKR1D1 OSTC ATG4A RDH13 ACACB CAMK2D CYP4F3 GRHPR AGT RILP BCL2 AMDHD1 VIL1 TFR2 CADM1 ARSD PCYT2 ITGA1 TMEM176B FN3K FAM241B CFI ETFRF1 L2HGDH BNIP3 GLUD1 ANO1 SURF1 SULT1A1 NDUFB10 GATD3 AJUBA ECHS1 ITPR2 CYP1A2 DHRS7 CYP3A7 C5 TUFM CYP2C18 ACADL TMT1A HDAC6 UGT2B7 AGXT SEC16B OIT3 SMLR1 UGT1A3 HADHB ABHD16A MLYCD GATM ETFB NDUFB11 ALDH7A1 EPHX2 UGT2B15 TCEA3 MCEE PLA2G12B DAO TARBP2 EPB41 HSD17B12 KGD4 ADH1B MGST2 SDF2L1 MINPP1 TM7SF2 APMAP SQOR CES1 LETMD1 TTC38 TJP3 ING3 ALAD SLCO1B1 SLC16A2 NDUFV2 ISOC1 PDHA1 SLC39A5 CPQ FIS1 CYP3A4 ANGPTL3 FGD4 FARP2 ACSS3 FAM20A H6PD NAXD TRIM14 DNAJC11 REEP6 HSPD1 SLC23A1 C19orf12 PRKAA1 F11R TTR C9 CYP4V2 AKR7A3 PARP9 ALG2 TACO1 GPHN TXNDC11 SLC37A4 KNG1 AIFM2 PXMP4 APOB FGB SNX33 HAO2 LDHD GCHFR FECH LGALS4 BCKDHB SPHK2 RAB17 ABHD6 AZGP1 ECH1 DLD ASPG TOR1B HAO1 SLC67A1 FBP1 VTN NAPRT APOD ABCC6 DCAKD UQCR10 DHRS1 MTTP NUDT6 A2M ACOX2 AGPAT2 OTC UGT1A6 NAGS CISD2 F5 TAPT1 SDC1 PRKAB2 NDUFB8 ENO3 SHMT1 HSD11B1 MT-CO2 NIT2 ITIH1 KYNU INTS11 VPS36 LMO7 SARDH ACAD10 P4HB SLC25A11 AIFM1 CYP8B1 ACSF2 RBM47 CNTN1 MPC2 PPL FH IVD TMEM135 SEPHS2 SLC47A1 ALDH6A1 MLXIPL HSD17B4 MANF GLYCTK ACAD8 PEBP1 LBP UGT2B10 CPEB4 ITIH4 HRG NDUFA6 ACAA1 ZNF24 NUDT9 XPO6 BCO2 ETFA CYP2E1 HPR TYW1 PDXDC1 CFB COX5B CISD1 DEPDC7 CYP4A11 TMEM205 TBC1D17 FUNDC2 HAAO FAM162A ATP5MG PLIN1 AASS ADHFE1 RDH10 GSTA2 TTPAL MAN1A1 PZP ADH6 SFXN1 APOE OPA3 EPHX1 SUCLG1 ABCC3 UQCRB SLCO2B1 PMVK CPS1 HDHD3 TMED4 PLG GLTPD2 DHRS3 PPOX NDUFS2 VPS13A SLC27A2 G6PC1 PIK3AP1 SLC26A1 ATP5PB PATJ NDUFA7 GYG2 HNF1A ATP5PO GPLD1 ACSM2A CYP4A22 CALD1 PDE3B UQCRC1 CFHR1 HOGA1 DARS2 PBLD NENF CYP39A1 PNPLA7 HPN SPP2 BCHE KLKB1 DHRS2 CYP4F2 SLC27A3 CXADR AK3 F11 COX7A2L SLC2A2 C1R COQ6 CLYBL LLGL2 MAOB UGT2A1 MVK PEX5 FGG MYO1D PPFIBP2 XYLB RHOT1 COQ7 MTHFD1 PCK1 COX8A ACAD11 ATP5F1A CFH MDH2 PECR TTLL12 TSLIG3C SORL1 DTX3L SNTB1 SURF4 AFM PROS1 ABCA6 L1CAM CNPY2 HSD17B11 XDH UGP2 KMO UGT1A4 SELENOO CLRN3 SCYL3 F9 PKP2 AK4 PTGR3 ACADS MAOA TPP1 ETFDH HPX RTKN UGGT1 RBP5 PHB2 RCN1 MIF SLC38A3 RTP3 SAR1B SNCA BHMT MTCH2 ALPK3 MOGS PDIA5 CLMN MIOS SERPINC1 SUCLG2 PAN2 GC STEAP3 CA5A HSD17B8 PDSS2 MYO18A ST6GAL1 PRODH2 SYNJ2BP-COX16 CPT2 FXN SARS2 APOF ALDH1B1 ECHDC3 C4BPA SLC25A46 PARP16 SLC25A1 AKR1C4 TTC36 TPMT SERPINA1 PNMA2 AGPAT5 RDH16 SLC6A1 ATP5F1C ERP44 SLC39A11 SEC24D B3GNT2 SELENBP1 ESRP2 BAAT DDI2 FAH ACAA2 LSR MYO7A WWOX CASK SACM1L CRP MCL1 AMACR NDUFS7 C2orf72 EPPK1 HSP90B1 ABCG8 SLC25A42 PCCA CRYZ NDUFB9 AUH ABCB1 SCCPDH GLYAT MGLL CBS PALM2AKAP2 ACSF3 ALDH3A2 NNT HSDL2 CES2 UPB1 OMA1 PEX26 LYRM1 AIG1 EXOC3L4 ACADM ALDH1L1 APOA1 ACAT1 DAG1 STARD10 AADAT CASP14 METAP1D STBD1 CRADD TMEM82 MINDY1 PSMF1 C4A ATG101 MCCC1 TLK1 SLC13A5 ANXA9 FGA GLDC DSC1 CREB3L3 SEPSECS CCDC51 FURIN ACOT12 CAMSAP3 NHERF2 FAAH FGL1 BHMT2 CES3 DGAT1 IBA57 SMPD1 CYB5A STEAP4 RIDA SLC25A16 A1CF A1BG EBP ALDH2 HPD TECR HPGD GGT7 POR APCS CYP2C9 TOMM40L OPLAH DHTKD1 ISCA2 B4GALT4 KIF13B DCXR AFG3L2 BOK NDUFA12 DBT HGD IQGAP2 PHKB PRDX4 TMEM256 CRAT SLC25A13 AGL GDA APOOL AS3MT PON1 LRRC17 SLC9B2 SLC38A4 CYP4F12 QPRT TMOD1 DMGDH HSPA5 TXNRD2 SFXN2 SDHA FARP1 ATPAF1 ALDOB CYP4F22 HSPA9 SIRT5 DCAF11 KRT18 COA3 ABCB10 HBA1 ASPDH SH3RF1 HIGD1A GAMT VSNL1 HOOK2 CA14 UFSP2 CWF19L2 C6 SERPING1 PCBD1 PON3 C3 ALDH4A1 PNPO AKR1C2 BCKDK MYLK MCAT ARHGAP35 PRORP ECI2 SLC4A4 CPN2 EDEM2 ATP1B1 RTN4IP1 PDIA6 NUDT8 CIAO3 CYB5R1 UQCRH ZBTB20 DPYS ACSM5 ABHD2 ALKBH7 MLX PFKFB1 RETSAT AMBP CRYL1 COASY DHRSX NDUFA10 THEM6 SORBS1 TARS2 ALG5 GSTA1 DHODH DMD LACTB2 PRB2 FMO3 FAHD2A SDHB GPD1 PALM3 PC ASGR1 AMT GBA3 SLC2A9 SPR SLC25A5 UGT2B17 HMGCS2 PRKCSH MACROD1 CBR4 PRKAG1 DECR1 CYP2C8 F7 SLC25A17 HACL2 MT-CYB
Column: MSB-18-e10947-s003.xlsx-Tab2-Cluster_Hhep
Caption: proteome was significantly different in at least one of them (4,173 proteins, Methods, Dataset **EV3**)  Dataset EV3  Click here for additional data file

Genes (854): CHRAC1 TCN1 MAN2B1 TACC2 TLR1 HLA-DRB1 PIN1 SIGLEC9 PLCL1 VPS35L MNDA NT5C2 SNX5 PPTC7 RAB44 CTBS PEX11A JAML PPM1B FN3KRP ARHGEF1 CORO1B SLC1A3 CBL MLKL UCHL3 AQP1 H1-10 STAT4 ASPA PSMA6 PFN2 FAM111A ANP32A LAP3 CYLD PFDN5 ACAP1 MMP25 SIRT2 RNASEH2B CA1 CD163 PRAM1 MAPK1 PTMA HPRT1 ARHGAP15 LYZ SIGIRR CUTC GMIP PPP1R12B PIP4K2A ROCK1 GRB2 C1QB INPP5D GLTP SPI1 GYG1 NBEA FERMT3 CACNA2D2 MARS2 TYMP HCLS1 RASSF2 CNDP2 GBP2 NAAA ACAP2 MCEMP1 STMN2 CD48 GRIPAP1 GIMAP4 IMPA1 S100P SERPINA3 WDFY4 ATP6V1F MTMR3 API5 ITGAM RNF40 FCN1 LTF PARVG TM6SF1 STMN1 H3-7 CA4 SORT1 VPS11 WASF2 NCF2 MYO7B VAMP8 RNF167 GLOD4 SIGLEC7 SH3BGRL CFHR5 MACROH2A1 GPX1 PSME1 STK26 ANKFY1 NADK RIN3 CAPG LIMD2 GZMA CS CYP4F3 UPRT PTPRE FBXO30 AMOTL2 QPCT CTSG SH3BP1 KCNAB2 ANXA11 WAS HCK GBP5 ANKRD13A BPI PPP1R7 FRG1 COMMD7 ATP6V1E1 SIGLEC14 ARPC3 C1orf174 ISYNA1 GRB14 PSAP ITGB2 PLEKHO2 SHTN1 HMGN1 PRKCD GDI2 GIMAP7 BPGM HERC4 PLA2G15 AZU1 PRPF39 MGST3 RETN CRISP3 RPA2 GSR TPD52L1 C1orf162 STXBP2 CMPK2 PHPT1 STAT5B EHBP1L1 SPATA13 PLEKHA6 ATP2A3 AHSP DCPS GPRIN3 WIPF3 PTGR2 NUP210 CORO2A SIRPA RCSD1 PADI4 REL CTSS TPK1 GRK6 UFC1 LAIR1 COTL1 CCDC167 DBNL PARP14 CHURC1-FNTB CHMP4A CUL3 ANXA3 NPC2 FCGR2B PGAM1 SH3BGRL3 COLEC12 CHIT1 IMPDH1 FGR PRKCB PSD4 RAB35 DCK PSTPIP1 ATP6V1A TALDO1 ITGAL MS4A6A MOB2 EEF1A2 PRG3 CPN1 NFATC2 CAMP ACTB AFP AHSG C3AR1 SERPINB10 IDH3G MTMR9 ZAP70 ZNF507 PITPNM1 HLA-DPB1 VPS41 EML2 IDH1 PPP2R5A BRPF1 TWF2 HMOX1 SSNA1 PADI2 NLRC4 HK3 KTI12 NBEAL2 CTSB VPS26B CD33 DOCK2 RAB37 LTA4H ITPK1 TIGAR NHERF1 PHYKPL TIPE2 TLR2 CYBB PLD3 PDK3 GIT2 SLC35A1 IL18 NAGLU NAIP PFKFB2 BAX ARHGAP45 VPS18 NCF4 NUDT16 GSN NHLRC3 CEP120 APEX1 CYRIB GBP1 ABR ACTR2 WIPF1 IRAK3 GCLC FPR2 DOK2 LILRA2 ENOPH1 NPEPL1 STK4 SUB1 LILRB4 FKBP15 DPP3 VPS35 NEO1 ADISSP OSGEP CAMK1D HMGN3 TCEA1 CEACAM1 RPS6KA3 VPS26A FNBP1 TRAPPC13 LSP1 PLXNC1 PLCB2 RAB20 P2RY13 HDDC3 HYPK PCF11 CLC MYH14 HEXA FRRS1 ARHGDIB GLRX CILP TK2 GGH ING5 BKGD EFHD2 VPS29 SIGLEC5 PLEK PRTN3 UBE2L3 DPY30 SAMD9 PGM1 RNASE2 SSX2IP S100A12 PAK1 SYTL1 CPPED1 IKZF1 PRKCA CAB39L PPT1 BLVRB AP1S2 CLIC2 CD300A MAP3K3 BIRC2 CEACAM8 DNAJC13 CYRIA PAXX RAP1GAP2 HBD RAP1B TMSB4X NHSL1 MX1 S100A8 ELANE PREP AGA NECAP1 HDHD2 APAF1 POTEI ANKRD44 ARF5 PITHD1 ATP8B4 MYCBP2 FMNL1 FTL RNF213 SNX2 VCAN MAPKAPK2 DMPK ACP3 COL15A1 ALOX5 CHID1 ARPC5 DCAF1 TNFAIP8 VSIG4 RASGRP4 ADPRH CTSA CHI3L1 RUFY1 PSMB2 TRIM21 ARHGAP30 ADCK1 IGSF6 F10 EVL SRSF2 TERF2 EPX DPEP1 NCKAP1L RAB4B LCN2 DOCK10 PSMB10 CTSD FYB1 RNASEL APOBR VPS37C SEPHS1 SLC11A1 SERPINB9 PYCARD LTB4R GIMAP6 VSIR ARHGAP27 OLR1 SLC31A1 RAC2 OLFM4 ATG7 C1QC ARHGAP9 MTPN RPE SIGLEC1 CR1 THEMIS2 PRDX5 TMEM106A S1PR2 LILRA5 RCC2 BROX TACC3 SIGLEC10 RASAL3 KCTD12 TIMD4 DKK1 CD84 VAV1 NMI YWHAE HIRIP3 DMXL2 XPNPEP1 RAB29 TMEM208 PIK3CD DENND1C XPO1 ARAP1 NEFM PDE6D GAK PLCG2 RNASE6 GUSB DEK GFUS SLC15A3 ELMO2 PRCP LGMN RPRD1B FUCA2 CORO1A ADSS2 MX2 ARHGAP25 SAE1 DDAH2 MERTK MYO1G TKT SFN MTAP MAN2C1 IST1 CLIC1 SLC35D1 RGS10 CASP1 GAPDH PFKL RNF169 CTSH SLC8A1 CSTA ME2 DENND4B GSTM2 LY75 PSMA3 ACP1 ARPC2 CYP4X1 DPP7 GALM RO60 TBC1D22A PTPN6 TSN SRGAP2 STAT5A DOK3 EHD1 UROC1 HLA-DQB1 CSK UBA7 TPP2 UBA2 RGS18 PFN1 HPS5 GMFB HNMT PDPR PSME2 CELF2 MANBA GPSM3 CAB39 RAB27A C8B RPS6KA4 PEAK3 PPCS PTRHD1 PCMT1 GLB1 C5AR1 ENSA CRIP1 SASH3 ALDOA LRCH4 RENBP C1QA HMGN5 C4B HLA-DRA SOWAHD MMP9 SLC9A9 TRAPPC10 LPIN2 FGL2 DOCK11 ABI3 SERPINB6 EVI2B FAM91A1 C8G TNFAIP2 ADH1C RTN3 FCGR2C ITGAX MAP3K5 F13A1 MAT2B PDXP WARS1 IRAG2 PKM PIK3R1 ENPP4 GSTP1 MEFV CSF1R SYK FABP5 CMTR1 PGD SCPEP1 FKBP2 POU2F2 CD74 USP30 PARVB GABPA CP CASP8 IFI30 PGLYRP1 UBA6 DIAPH1 NCOA7 DICER1 PGM2 MARCO RAB39A RPA1 EFHD1 NUCKS1 CD14 CNPY4 CD101 SMAP2 LPCAT2 HSD3B7 PIP4K2B CTSL FAHD1 ADA2 ISOC2 VWA1 AIF1 GBP4 CASP3 GCA QNG1 CST3 PDS5A WDR41 IL2RG ATP6V1B2 HDGF PTPRJ CALML4 ANXA1 RNASE3 LCP1 TRAPPC2L KIAA0930 PLBD2 THTPA UBP1 PLBD1 MSN MAPKAPK3 UNC93B1 GRK2 KIF21A CHEK2 SLC7A8 FGD2 DDX41 NAGK ANKRD22 LILRB3 CEACAM6 USP15 SNX6 PARS2 OTULINL LCP2 BIN2 DNTTIP1 PTER ACTR3 MOB3A NT5DC1 RASGRP2 FCSK CLEC3B ALDH3B1 ANXA4 SMCR8 IGL IRF5 NAGA MCMBP AK2 TIPRL LRRFIP1 VRK1 ATP6V1D TBC1D5 ANXA6 PEA15 RGS14 STX11 ADPRS ENO1 CAPZB UNC13D UBASH3B NPL ARHGAP4 RABGEF1 CD180 APEH ACYP2 CPVL MTMR1 VPS4B COMMD4 ME1 CLEC4G MAP2K3 PPP2R5C PAK2 NUSAP1 XPO7 GPD1L NIBAN1 MAPK14 RPIA MYDGF SIPA1 ALDH16A1 H1-3 WASHC4 DOCK8 MYD88 TMEM94 LRRC25 LRRK2 PTK2B MMP8 MIB2 NIPSNAP3A IGFLR1 SELPLG SEPTIN6 RNPEP CTSZ PGLS PPP3R1 GPI ALOX5AP STK10 S100A9 LEPR MPO PDLIM2 DDC PLPBP THUMPD1 MYO1F B2M CCDC93 SPN AMPD3 SERPINB1 MPEG1 VNN1 SLC25A30 HBM RNASEH2A CYFIP2 SIAE PDK1 CASP4 HVCN1 ASAH1 MTMR14 TBXAS1 ZNG1B RASA2 EEFSEC SERPINB8 PPIH PSMB1 MSR1 MGAM ADSL RNASET2 DENND3 APBB1IP PGK1 MTSS1 HMGN2 LAT2 OAS2 H2AC21 TRAPPC4 AKR1A1 PTPRC RBP7 FCER1G BLVRA ELP6 NFAM1 ANP32B CERT1 NQO2 ITSN2 ADA PSMB9 TPT1 HMGB2 SAMHD1 GAS7 BID SERPINA5 TRAF3IP3 MBOAT1 NUTF2 SKAP2 CAP1 OSTF1 FUCA1 VNN2 CFAP410 S100A4 NPEPPS RAB31 DDX39A CD72 CD177 APOL3 PRKAR1B USP3 TNC GIMAP2 RPS6KC1 CRLF3 BORCS8 ARRB1 PNP ASRGL1 C9orf78 CD200 ANXA5 CYBC1 DPYD CAPZA1 ERP29 ANP32E RSAD1 CIAO2A CWF19L1 FGD3 RP2 CCDC88B STAG2 UPP1 PRPSAP2 STC2 USP4 LYN HMGN4 CLEC4A HMCN1 LILRB2 ICAM3 DCTPP1 NAA16 CARD9 IL16 GNPDA1 SNX27 AKR1B1 SGK3 PKN1 RANBP3 FEN1 GALNS CTSW EZR LILRB1 FCAR
Column: MSB-18-e10947-s003.xlsx-Tab2-Cluster_hKC
Caption: proteome was significantly different in at least one of them (4,173 proteins, Methods, Dataset **EV3**)  Dataset EV3  Click here for additional data file

Genes (1131): COL6A3 NUS1 MFGE8 UTP4 PRPF40A PRR14 RPSA ITGA2 CAV1 NOP58 IGF2BP2 TBCC ST3GAL5 MARVELD1 UTP15 STRN4 CEP85 MRPS18A PDLIM7 AIMP1 CHP1 CHD3 PLCB3 MRPS11 AGFG1 NR2F2 THOC6 MXRA7 XPO5 SEC62 GPX8 SRSF5 CLIP2 AKAP8L SEL1L3 PANX1 LTV1 PTPRK RPL5 YEATS2 RRP8 LPCAT4 INF2 RPS25 BAG3 MED23 ATP2A2 SMG8 VPS51 SYF2 GNL3L CTHRC1 C12orf43 GCC2 RPS3 ABCC4 MMP14 TRAM2 SUN1 CCAR1 PHAX ITGAV ABHD12 C1GALT1 URB1 FXR1 COL6A2 WDR35 OSBPL6 NOL6 CDH13 FTSJ1 UBTD1 SLC25A32 EFEMP1 NUP205 ZNF326 SPRYD7 TRIM28 TXNL1 STAU2 CANT1 EIF2S1 ALG1 CAVIN3 AGTRAP MGRN1 DAP3 RPL12 ITGB1 FRYL CWC25 EXOC8 TRIM4 BIN3 ADAMTS12 SLTM FOXK2 TMEM9 NDRG3 TUBGCP6 RPS4X COL4A2 ZMYM2 FOSL2 SLC35E1 TCF12 MRPL1 RBMS2 TCEAL4 VIM LPAR1 USP9X CD9 HNRNPU EIF3E COPE NFIX CALU RFT1 RUVBL2 TAF15 TMED3 FAM120A MRPS15 BNIP1 HOOK3 DNTTIP2 CAV2 PML CENPH BMS1 RPL24 MRPL42 RPL7A C1GALT1C1 DARS1 TGFB1I1 DYNC1LI2 DKC1 CD99 EPS8 LDLR RPL23A RAB23 MBOAT7 FKBP9 NUP98 TMEM43 PDLIM4 PRPF6 RACK1 TEX10 ALDH18A1 SLC3A2 CCT2 SLC15A4 HMGA2 EIF4G2 DAPK3 TCAF2 NSUN4 HEATR1 RBM4 SPRY4 SEPTIN10 PXDN KRI1 RBX1 RCN3 BUD23 CD59 NT5E NPM1 LIMA1 HNRNPC ZDHHC13 COL3A1 TUBB4B SNRNP70 GPAA1 MEAK7 SLMAP S100A16 POP1 RPS20 EIF4G3 SYNCRIP ACIN1 SLC12A9 MAST2 DOCK7 KCTD5 EIF3D MCUB SLC75A1 TMX3 NOP56 CNN3 COPS4 TUFT1 MFSD1 DYNC1H1 RPS8 DPY19L1 NUMBL SLC16A3 LEMD2 SON ADCY9 EEF1D SACS RBBP6 RB1CC1 ZYX MINK1 NRBP1 MICAL2 QSOX2 DDX3X MCM3AP PDGFRA RPS27L KCTD10 ATXN2 EXTL3 TRIM3 ZNF622 PIGK RIPOR1 MRPL27 SMAD1 NOP2 CNTNAP1 ATP13A3 DDX21 EFNB1 NOC2L ZNF185 LGALS1 IPO7 RPF1 RPL15 FBN1 EXOSC1 RPS27A SVIL TEP1 EBNA1BP2 RPL10 ABCF2 MRC2 TMEM67 AKAP9 APLP2 MCRIP1 CLCN3 GBF1 CD44 WLS SPOUT1 C2CD2 TM9SF2 RHOBTB3 MYOF ACTR10 NPC1 MRPL47 CLIC4 SH3GLB1 GNL3 MAP4K4 GALNT7 TRIO UBTF PEAK1 SRPK2 SMURF2 TMX1 RCL1 RBM25 ARMCX1 TOM1L2 EXOC3 LAS1L SLC1A5 TPD52L2 PURB HSPH1 TUBB3 EIF4E JUN NUP88 DPF2 SLC30A7 G3BP2 YBX1 TRIM56 CALCOCO2 RRP7A KDELR3 NTAN1 HMG20B DHX30 PLGRKT CLTB CLDN11 PA2G4 B3GAT3 WDR74 RAB6A ANPEP NRP1 USP36 DYNC1I2 RRP1B KIF5B ATP1B3 CCDC9 DBN1 PVR ERAL1 JAM3 COL1A2 UTP11 VCL DDX20 HDGFL2 WDR43 WDR26 DDX10 IGF2BP3 ADAR REEP3 NCAPD3 NOL7 AHCTF1 STXBP1 AKR1C1 ATP2C1 NPLOC4 MRPS9 ARHGEF17 CDC50A NUDCD3 SNRPD2 LMCD1 MPG NFATC4 RPS2 RPL28 B4GALT5 AP3B1 TRIP12 PLOD1 SURF6 FN1 HSPB6 THOC1 DSE LMNA PGS1 NES TAOK2 RPS12 PLS3 S1PR3 EMD BCL9L EMILIN1 STAM2 SP3 DHX57 EXOSC4 BOP1 PTBP1 CDC5L LARP4B PRPF31 SLC38A12 CCT5 SERPINE1 HUWE1 SEC22B MANBAL CDC27 AFAP1 ELOVL1 RSL1D1 SERINC1 CLIP1 WDR12 RPL22L1 SELENOM MAP4K5 SRSF11 NECTIN2 ISG20L2 CHMP6 MAK16 ATRX C5orf24 MRPL50 UACA TBL3 ADAM15 RBMS3 FADS3 COX20 LUZP1 EXOSC9 RRP9 SUCO DDX18 WWTR1 P4HA1 SMTN RBM28 WFS1 RPS29 RABAC1 SRP19 CEMIP2 CHST7 MRE11 SPART MIB1 UBR5 MFF DSTN MRPL32 BET1L SLC25A12 ITGA3 POP4 UXS1 NID2 LAMB2 UCHL1 FLNC CD46 GOLGB1 EPM2AIP1 KNOP1 VMA12 NGDN UTRN STUB1 POMK IKBIP EIF2S2 OXA1L PPP1R12C ALDH1L2 NUP153 YPEL5 RRS1 RPP25 ARID1B GFPT2 MRPL9 DDX56 NCSTN GBA1 EEA1 B3GNT9 RPS14 PSMD13 PDCD11 CCN1 MAP2 MICALL2 LNPEP GJA1 SF3B3 VAMP3 VAT1 UBAP2L EFTUD2 CCDC59 SCARB2 AKAP12 LRRFIP2 RUFY2 SLC9A1 THOC5 SEPTIN7 RPS17 ENAH RBM15 VCP STING1 TXNDC9 PLOD3 RELA HNRNPR DIAPH3 NEXN ZNF428 LZTFL1 AIMP2 PXN ARHGAP31 TMEM214 RAB34 CREB3L1 CCT7 CDC42BPA ANKRD50 KIDINS220 SLC12A4 ZFR WDR75 TSC22D1 SDF2 WBP11 ENDOD1 CDC42BPB PTPN14 MALSU1 LHFPL2 BACE1 MRPS16 CCT4 RAB13 JCAD USP14 PSME4 UTP6 MCAM RPS3A OPTN NOTCH3 VIPAS39 SAFB FBLIM1 MED31 SART1 CAD RRP12 MRPL22 ELAVL1 DDX52 ATP8B2 DNMBP DST EHD2 MAP7D1 ARFGAP1 APLF KRT19 EXOC4 LAMB1 XXYLT1 RNF214 SVIP NAP1L4 PFKP LARS1 PHF5A DDX5 GATAD2B RPF2 LEMD3 DDX27 YLPM1 TANC1 RAB22A MYOZ1 ANKRD17 B3GALT6 KDM5B PDCD6IP PSMC1 ELOC MYO5A NIBAN2 COL5A1 NOL4L SLC12A6 ICAM1 RPL31 EXOC7 ATG9A ZC3H14 CACNA2D1 CEBPZ CHERP FYTTD1 RRAS INTS10 BICD1 COL5A2 NACC1 CUL4B KIF23 GOLGA4 PARP4 TAX1BP3 EPRS1 LRP10 PTPN11 HS2ST1 ZMYM4 RABGAP1 PWP2 RNF11 MYL6B PRAF2 NUP188 NOMO1 CCT6A PPP2R2A KIRREL1 TTYH3 BCLAF1 CD276 TNFRSF10B NVL DDX50 TIMP1 TSPYL1 EPG5 CD47 SRPK1 CHSY1 C11orf98 SPAG9 FUS DCN MRPL28 CDK12 DHX37 LMF2 FARSB ZNF638 SHCBP1 NCS1 SCAMP1 CHPF2 RBM12B RBM34 RANBP2 TMBIM1 TMEM109 P3H3 COL4A1 SLC9D1 DCAF13 YTHDC1 PHC2 DNAJA4 PAIP1 STRN3 TUBB6 LRRC8A SLC38A10 ANAPC7 PYCR2 SH3GL1 PRKRA DYNC1LI1 ANTXR2 DCTN4 YBX3 TMEM181 MAP4 CHST14 SEC22A GAS2L1 ZNF281 UTP14A HDAC7 RTRAF TGFBR2 FLNA SLC41A3 EMC2 PFDN1 RARS1 RPS11 COPB2 CLOCK STX12 THRAP3 SEPTIN9 GOLGA3 PSMC5 RRBP1 MCU RPS19BP1 HNRNPK RPS5 BYSL CHD2 PTK7 MMS19 GNL2 ECE1 DDX24 ITGB5 PSMB5 HDAC2 DDX47 CCDC86 FUBP3 GTPBP4 GSPT1 TMEM165 TCP1 GLT8D1 CDC42EP1 AHNAK ZNFX1 SEPTIN11 SLC35F6 RPS21 NPR2 MYBBP1A DPYSL2 IK DDX31 CD151 MRPL2 TMEM106B URB2 PKD2 TUBAL3 SIN3B YIF1B UTP20 SMAD3 CCN2 HCCS EXOSC8 NQO1 ITGA5 TPR UTP18 OSBPL5 MYO1C INTS4 GEMIN4 ACLY ATP13A1 NEMF PLCG1 AKAP8 AKT1S1 HOMER3 PSMD2 IFT172 NUP155 RPS15A DCTN2 THBS1 SERBP1 MAPRE3 MFAP1 NIFK TNPO1 SMC4 P4HA2 ELOB SRSF9 FBL DCBLD2 RPL36 FNDC3B BPTF GPC1 ITPRID2 DDX42 NOP14 PTGS1 MAP1B CSRP1 GALNT1 MTHFD1L BANF1 ITPRIP FRMD4A IL6ST SOX17 PNN GPAT4 ERCC6 POLR3A SLC7A5 CKAP4 APP BCAR1 FRMD8 NOL9 STRAP PYCR1 AHNAK2 UBR4 KHDRBS3 SAFB2 CCT3 DCTN3 CLTC RPL27A LYAR ZNF280D TMEM115 TRPV2 KLC2 CARM1 SP100 ADAM10 DOCK6 ESYT1 CDK4 RPL10A SLX9 VAMP4 KANK2 NUMA1 MRPS27 PRMT1 SQSTM1 RAI14 SMPD4 TXNRD1 ALDH1A3 MRPL43 RBMS1 WDR77 SELENOS LUC7L CCT8 GNA11 SRRM2 PACC1 NOP10 PI4KB LLGL1 SYDE1 SELENON GULP1 MAGED2 KLC1 ACOT7 PNO1 COL11A1 HSPG2 SCAMP3 PRMT5 ADD3 SASH1 CTTNBP2NL RPL32 KARS1 ITGB3 SRSF10 FMNL3 MAGED1 RSF1 FTSJ3 RPL26 IFT81 SLC20A1 SNRPC ATXN2L STARD13 GRWD1 CHTOP PLEC TCERG1 SPTLC1 RPL27 DDR2 HNRNPDL NUP214 DPYSL3 TRIP4 SF3B2 SERPINH1 AP3S1 PRPF3 ARAP3 RPS6 EPHB3 GORASP2 RPS27 SUGP2 SCAF1 EMC4 MTA1 PIGG POLDIP3 ROCK2 CAPN2 THBS2 LTBP1 PRPF19 SPATS2 EIF3A OXCT1 LTBP2 FKRP SNCG RPL7 HAUS6 MTHFD2 SNTB2 TRIOBP MVP RPL30 U2SURP IARS1 PTPN23 PFDN4 HNRNPA0 NXN WDR46 MYH9 RNF149 NCDN C6orf89 PLXNA1 IGF2R MRPL58 GOLGA2 TUSC3 REXO2 EIF3I CLTA SFXN3 PHLDB1 MYEF2 OAT FUT8 JUND ZBTB21 RPL8 SPARC DDX51 TMEM87B ZEB1 DDX1 CAVIN1 TBCD SLC7A1 MED14 TMEM237 ABI2 PDZD8 NT5DC2 CCDC50 GLG1 ADAM9 OGFOD3 VPS33B PEDS1 MNAT1 PWP1 TPM4 RPL13 EVA1B RC3H2 TFPI2 QPCTL DTD1 CDKAL1 EXOSC10 ANKLE2 GNG12 EPHA2 STX18 TMEM209 OSBPL3 RPL34 NOLC1 CHLSN KTN1 ZFPL1 QSOX1 MACF1 TP53BP1 FADS2 EIF5B ARHGAP29 TNFRSF10D GOLGA7 TTL FIP1L1 FBXL20 RBM14 DNAJC10 FKBP10 POLR1A RIOK1 RPL11 FAT1 SH3PXD2B PUM3 SLC39A6 DNAJB4 PSMB6 RALA RPL22 NFIB ACSL3 CCDC6 RTCB GABARAPL2 NUP37 TM7SF3 TCF25 DYNLRB1 ACBD3 PTDSS2 SETD7 WIZ SNW1 CORO1C UBA3 P3H1 FOCAD CCDC137 STAU1 SLC35B2 NOP53 PIGS MRPS30 EXOSC6 COL6A1 MAN1B1 ABCE1 CRTAP ESYT2 OGDH MRPL30 NCKAP1 MPRIP GNAQ RPL3 GTF2I MAPK7 FARSA HGS EGFL7 ZRANB2 RPS15 S100A13 LPCAT1 STX7 WDR18 BCAP29 C12orf57 SLC12A2 DENR ENG ATP2B4 ESF1 TXLNA MAP7D3 ADD1 SRP68 PSMC4 MRPS18B NKRF PALM ASPH NUP35 ARHGAP17 LARP1 DDX54 RPS19 LAMC1 FAM120C PIEZO1 HRAS MLLT1 PSMC2 TRPM4 STK39 MICALL1 DPM3 MORF4L2 CLDND1 MARF1 PSMC6 TSLIG3A CDK17 EIF3B SNRPA1 PRRC2C LARP7 KPNA6 RILPL1 BZW2 MPHOSPH10 MAST4 SUPT6H UTP3 YAP1 MATR3 RBM6 MPZL1 SYNE1 PODXL DNAJC1 TRAF3 RBMX LAMA4 CEP170 OCRL IGFBP7 ERI1 LSG1 UPF1 RPL19 ERBB2 FERMT2 NAP1L1 TPBG PLXND1 BSG PIK3C2A YIF1A RIF1 PIGT NSA2 AGPAT4 NEMP1 TOP1 SLC4A7
Column: MSB-18-e10947-s003.xlsx-Tab2-Cluster_Hlsec
Caption: proteome was significantly different in at least one of them (4,173 proteins, Methods, Dataset **EV3**)  Dataset EV3  Click here for additional data file

Paper: PMC9112488 (part 2 of 3)
